Gene lists read by software from the paper's tables and supplementary files (Rummagene). Names were converted to human gene symbols, whatever the organism studied; row order is not kept.

Genes (8): LIN28B, TET1, PRKCB, TRIM71, MACROH2A2, LIN28A, CECR2, JARID2
Column: jcm-10-04161.nxml--Gene
Caption: eight genes (LIN28A, LIN28B, TET1, TRIM71, JARID2, PRKCB, CECR2 and H2AFY2) that were downregulated (**Table 10**)  Genes in epigenetic category that are downregulated in endothelial cellsLIN28ALIN28BTET1TRIM71JARID2PRKCBCECR2H2AFY2

Paper: PMC8471316
